Paper: PMC7187266
Gene lists read by software from the paper's tables and supplementary files (Rummagene). Names were converted to human gene symbols, whatever the organism studied; row order is not kept.

Column: PROS-80-588-s010.docx-0-Table_S6_Top_4_predicted_upstream_regulators_with_z-score_2_or_2_from_proteomics_identified_by_IPA
Caption: Supporting information  Click here for additional data file
Genes (8): HNF1A, IL4, IL5, IL6, NFE2L2, RICTOR, SRF, TP53
